Paper: PMC6894128
Gene lists read by software from the paper's tables and supplementary files (Rummagene). Names were converted to human gene symbols, whatever the organism studied; row order is not kept.

Column: 12885_2019_6384_MOESM4_ESM.csv--Log-rank_test_of_immune_response_related_pathways_in_EGFR-MUT_LGGs
Caption: clinical outcomes both in EGFR-MUT and EGFR-WT cases (FDR < 0.05). A total of 3**4**  Additional file 4: Table S4. PPI hub genes. The identified hub genes and the outputs of Log-rank tests. (CSV 166 kb)
Genes (1064): GRPEL1 ALCAM CFB SLC1A5 PTX3 SLC7A1 PTAFR CD59 MMP15 ROS1 NOD2 TRAT1 GADD45A CCL5 IL23A ITGB7 IL2RA AP2S1 CSF2 GPR83 BIRC2 ITGA5 TNC PDAP1 PTH1R PDPN PTGER4 APOBEC3G ELANE VEGFA AQP9 LAP3 BCAT1 UROD EREG SRC SLC39A8 MMP14 P2RX4 HSPA5 ALAS1 TYK2 ATF3 SPHK1 NINJ1 CFH CASP3 IL18BP PRKCG DUSP1 SERPINB6 SDC4 ST3GAL4 FFAR2 NXF1 VCAM1 ELF4 HDAC9 VIP PRSS36 BRCA1 F2 CCR2 PELI1 CDKN1A SLC2A3 PIK3CG CD40LG NPFFR2 HPN CX3CL1 DUSP5 CSF1 MCL1 DNTT NFE2L2 PER1 S100A1 ADGRE1 LAMP3 PARP12 IL1A FZD5 BATF2 PPIF MXD1 PROCR TLR3 SHOX2 AXL ETFBKMT GPC3 DGKG CNP CASP8 EDN1 IFI30 ABCA1 DEGS1 CD47 TLR1 ME1 KLF6 CASP1 TNFRSF1A CCL19 CLEC5A AHR CNTFR GPR132 NR4A1 DARS1 KDM6B CR1 KLK1 PSMA2 TNFSF15 SLC31A1 MAFF APOC1 CLU BEST1 SRI PML GSTO1 SIK1 NOS2 FCGR1A ETV4 IL10RA FOS ATP2C1 P4HA1 IL6ST PTPN2 CMKLR1 L3MBTL4 MYD88 RFC4 CCNL1 PTPN11 JUN LRIG1 PIM1 INHBE INHBA HSPA2 SLC16A6 TRIM21 HLA-B NDRG1 OAS2 HUWE1 IL18 MYO1C HAX1 RORA HK2 LGALS3BP SLC2A6 PHEX DUSP6 DUSP2 CXCR3 BRPF3 RNF4 PALM2AKAP2 IFITM1 BSG ITGAV BMPR2 GGH TRIM5 SLC29A2 S100A9 TIAM1 F5 YKT6 CDC42SE2 SELE NCOA3 BCL2L1 CD36 DOCK9 TNFAIP6 ENO2 IRAK2 DDX21 MAOA ADAM19 SOCS2 AGER VAMP8 EIF4G3 FURIN COCH PIK3CA UCK2 APBB1 SLC28A2 IL33R SAMD9L IL12A PPP1R15A IL13 GNB4 CXCL3 PFKP CYB5B HLA-A LTBR CSF2RA CHKA TGFB1 KIF2A IKZF2 CCRL2 HLA-F EIF3D CKAP4 TAPBP EIF2S3 SRGN INHBB IER2 AKAP10 CDKN1C VCPIP1 ALDOA LCLAT1 SPP1 COL6A1 ZC3H12A OLR1 CD69 SIRT6 LTB TRIM14 BHLHE40 CASP10 IRF1 SLC6A12 RAPGEF6 CCL7 HSPA1A ASNS SYNGR2 RPN1 F7 CRLF2 C3 SNX9 PLK2 IL9R SPR MARCO MUC1 CTSO FPR1 PSME1 F2RL1 FN1 NKX2-5 TIPARP IFI44 NTRK3 P2RY14 OAS1 RRAD RCAN1 IL27RA GLMN PPP4C PRDM4 JAG1 HIF1A CSF3R TLR7 GLS NPM1 LGMN ITK TMBIM6 THY1 HAS2 RIPK2 EMP1 CDKN2B IFI44L HSPA13 C1QA MSX1 PMEPA1 TNFRSF21 IRF5 CASP5 EEF1AKMT1 IL18RAP TUBA4A RHOB CD8B CD8A ZBTB10 KCNIP3 E2F5 SNX14 TFPI2 SOCS5 IL13RA1 JUNB CTLA4 PPAT GALNT1 EIF5A OASL IL7 B4GALT5 RIGI LPAR1 CD274 BID SLC7A2 FUT4 SLC6A8 MEP1A A2M CD44 CCNE1 CCL17 CDC6 FCER1G SSPN SCARF1 F10 JAK2 S100A12 IL10 EGR3 PLA2G7 SWAP70 CFP SULT1A1 ARID5B FOSL1 IL3RA IL11 F2R STAT1 TGM2 FAH FMO1 CDKN2A C3AR1 CIITA ECM1 NCOA7 HOPX CDC34 BCL3 ITGAE SCN1B IL18R1 BTG2 IL1B STAT2 PLPP3 GLIPR2 MAP3K8 ITIH1 ISG20 XPNPEP1 RPS19 IFITM2 NPTX2 PIK3R5 HLA-DOA ABCE1 IL17RB IL17RA XAF1 CA2 RGS1 ACVR1B ACAA1 SERPINB2 MEFV ENPP1 PREP CD3G IFIT3 IER3 IFITM3 NR4A2 CDK5R1 GCH1 GBP6 DOCK10 PTCH1 PTPN1 ISG15 CD247 KCNMB2 APOA4 CD79A EHD1 GP1BA RHOG G0S2 STX4 TNFRSF9 IRF6 ARL4A DCBLD2 ADAR PLG WAS SPPL2A CEBPG ICOS FEN1 ADAM9 PSMC3 CTSB RNF31 IL2RG BST2 ICOSLG NCK1 RELA CR2 KLKB1 IKBKB GMPR DLG4 FGR PSMB9 RPL9 WIZ ZNFX1 RELB SIT1 HYAL2 PARP14 EIF2AK2 SLC11A2 FKBP4 TRIM26 UBE2D1 ICAM1 KCNIP2 CYP1A1 OLFM1 HNF4A EGFR PARP9 RNF144B PDE4B BIRC3 CDK2 IL7R LPAR6 MVP PLAUR SPOCK2 PLSCR1 GPD2 EIF3A CD74 CXCR6 YRDC LRRC8C NRP1 SQSTM1 GPX4 C5AR1 PTGER2 IFI35 RET IL6 KLF2 SLC1A2 MAPKAPK2 LAMB3 SH3BGRL2 IRF9 RBCK1 CCR5 BCL2A1 CD79B RABGAP1L TRIB1 PLA2G4A EBI3 ACTN2 FDX1 IL2 RPS9 NFAT5 PLAT GABARAPL1 OPRK1 CYFIP1 TST HLA-DMA APLP1 POU2F1 LTA4H CASP7 NDP PRCP PPT1 EPHX1 SPI1 MSC AHCY NCS1 MMP9 TLR2 SOCS3 TNFRSF18 PSEN1 FYB1 TLR6 TNFRSF8 STAT4 TAP1 TNFAIP8 PNP MTHFD2 SPRED2 CCL13 NFKBIZ OGFR PTGIR IRF8 GFPT2 CXCL6 SELP BTG3 IRF4 ISOC1 PTPN6 BCL2L11 AREG HTR7 ZEB1 ARRB2 IFNGR1 AMD1 CHST2 C1S CASP9 APOBEC3F TFRC ATP2B1 GAL FCGR2B LITAF PCSK9 TNFSF9 CALCRL PDCD2L DDX60 PLA2G2A MOV10 USP8 NUP58 STAT3 ODC1 CCL2 PVR NFKB2 PLEC CD3E ZFPM2 ATP6V1F DENND5A ICAM4 PRPF3 IL15RA CD55 IGF2R HPCAL4 NOTCH4 KIF1B IL12B LATS2 ZBP1 PNPT1 MMP8 PARP2 BANK1 GZMK BMP2 GRB2 GPR183 GCNT1 HLA-C PENK PLIN2 NFKBIE MSR1 CD1D AKT1 RXRB TENT5A F8 CD82 GP9 CCK NOP2 PTRH2 ZAP70 F2RL2 CD96 TNFRSF4 TMEM140 PRKCH GZMB FYN SCG3 NMUR1 CTSC DHX58 ID1 CARTPT CEBPD MYO1E PUS1 NT5E HLA-DRB1 ELF1 IGSF6 BTG1 GBP4 ITIH5 RHOH CSF3 SLC25A28 NPTXR TRAFD1 TRAF2 DPP4 IL1R1 FASLG CD38 CYB5R1 GBP2 BPGM NR4A3 CCND3 PDGFC SERPING1 IL12RB1 CLCF1 TIMP2 IFNG PRKCD BCL10 APOM SH2B3 LY75 RGS16 NFKB1 ACVR2A PRAF2 PSME2 CST7 EGR1 FOSB ANXA4 RNF19B CCR7 CCL20 CDCP1 SPSB1 TNF OSM USP16 RRAGD NLRP3 CD4 CDA ST3GAL5 LCK ETS2 SMAD3 CSRP1 GEM CTSD GNB2 IRF2 OSMR LY86 CAPG SAT1 KLHDC3 PLCL1 CXCL10 TNIP1 PCDH7 MMP12 TARS1 FAS TMPRSS6 NME1 IER5 IL2RB ATOX1 BATF IRF7 ADRM1 SERPINC1 CDC5L PHLDA1 LGALS3 NFKBIA IL9 RAB27A FGF18 DRAM1 LDLR ITGB8 TPD52 IFI27 FCN1 HBEGF ID2 CBL SLC25A4 CCL11 KLF4 LEPR SERPINE1 XBP1 CALM3 FOSL2 H2AX ITGB2 CSF2RB ONECUT1 GNG2 MAP6 ENO3 TNFSF10 PDLIM3 SMPDL3A PRSS3 DCPS ACVRL1 EIF5 CCN1 XCL1 HLA-DQA1 LAMP2 SHE DYRK2 NCF4 B2M DOCK4 KCNH2 REG1A BCL6 CXCL9 ITGAL ANG MRPL3 EPCAM EIF3J POLE3 USP14 CD46 KLF10 RCE1 NCR1 SEMA4D HLA-DOB CXCL1 MRPL23 PLPP1 ATP6V1C1 RNH1 MMP13 UMPS TGFB2 PSMB2 CCND1 TACR1 UBA7 MX1 DGAT1 IRS2 PDLIM5 SCN9A CSK STARD3 RABIF B4GALT1 EMP3 TSC22D1 TMT1B MX2 UBE2N STIP1 RARS1 SGK1 USP18 HMOX1 ITGA6 NMI PRKACA PPP2CB MAP3K7 CD40 STAM2 IDO1 MTIF2 CD48 APOL6 APLNR C1QC HLA-E PHTF2 PHLDA2 LCP2 EOMES PSMB10 CCL24 COL4A2 CD83 PFN1 ADM CD3D GMFB KYNU GNGT2 LIF HIPK2 TNFAIP3 SLAMF7 CP LRP1 C9 TGFBRAP1 TPBG CCR4 LTF TNFSF11 LHX2 CXCL11 ETS1 LIPA C4BPB CD7 RASGRP1 LYN SERPINB8 PPP1R2 EIF4E3 PANX1 COL2A1 TANK MT2A POLR2H ERAP2 EIF1 SOCS1 WARS1 FLT3LG RAF1 PTPRE NUB1 RPS3A SIGMAR1 GADD45B IGF1R ATP2A2 AQP3 TRIP10 CTSZ CTSS PDP1 FGL2 SYT11 MARCKS PLAGL1 HLA-DMB TXNIP MAP2K3 UBE2L6 IFNGR2 NFIL3 PROK2 ST8SIA4 RPL39 RSAD2 NLRC5 GPR18 CCR1 CD2 TYRO3 TGIF1 TWSG1 HES1 PCLO PRNP TACR3 CBLB IKZF4 SGMS2 STAT5A TNFRSF1B CFLAR MYC TCHH ADRA2B CD9 IL15 TTC39B TRAF1 EGR2 P2RY2 STK25 GCA AARS1 LTA GPX3 SPRY4 CDO1 ABI1 GABBR1 RTP4 SLAMF1 PTPRD KCNJ2 MGAT1 IL4 TRIM25 KRT1 HLA-DRA SAMD9 ANXA5 MAPK8IP2 KLF9 CALM1 USP15 CD28 CCND2 CD86 CTSH TNFAIP2 SNN HLA-G NUP93 CISH SECTM1 FJX1 ABCB1 PFKFB3 GPR65 SELENOW PTPRC PDGFB ITGA4 GATA1 C1R CEBPB WLS CDH13 BCL2 CD81 CREG1 CXCL2 MBL2 HNRNPU UPP1 ITGB3 BAK1 CPM BDKRB1 VAMP5 SLC4A4 IFIT1 MAP4K1 TNIP2 F3 PRKCB RNF213 IFIH1 ADORA2B SELL RPL3L IL16 SP110 DUSP4 CRTAM MET GATA3 TUBB2A C2 NOD1 PNRC1 LY6E DYRK3 IL1R2 DGKH AUTS2 REL IFIT2 PTGS2 MARK2 RIPK1 TAP2 GZMA LYSMD2 CD14 IL4R IGFBP2 ACHE CCL22 GALM IL10RB HCLS1 S100A13 HYCC2 HRH1 CASP4 DHRS3 SAMHD1 TOR1B KLRK1 CCL4 CYBB HERC6 STAB1 OAS3 KLRD1 BATF3 P2RX7 PLAU AMACR TDRD7 SOD2 PSMB8 CD80 ITGAM SLC31A2 POLG2 TIMP1 CXCL13 CAPN3 PRF1 PSMA3 GUCY1B1 ZFP36 PLEK MT3 EPSTI1 CLCN2 PF4 CD70 CMPK2 CLTB TNFRSF12A

Column: 12885_2019_6384_MOESM2_ESM.csv--row_names_tT
Caption: for differential gene expression. 1598 genes were up-regulated in EGFR-MUT cases at FDR < 0.05(Log**2**)  Additional file 2: Table S2. Limma analysis of DEGs. The outcomes of analysis of identifying differential expressed genes using Limma package of R. (CSV 195 kb)
Genes (2221): TMEM151B TCIM PHLDA2 DACH2 SCG3 KIF21B PHYHIPL GRIN1 DRC1 CDH20 PICK1 BRCA2 TNFRSF19 PPM1J LRRC4C PTF1A GNG12 FAM81B ECRG4 SLC43A3 MDFI CYP27B1 LILRB5 IQGAP3 FAM222A ARHGAP40 LRP1B MFAP2 ALOX5AP MME DNAI4 LMX1A CHRNA1 LTF IGSF3 IL2RB MAGEL2 CLCNKA EDA2R GLRA2 PTGFRN FABP5 LEF1 DNAH5 POLQ VIM DNAH11 LPO CYTL1 SKA1 ALCAM SP6 IL1RAP CLVS2 JPH4 B3GALT1 NFE2 CALCRL C6orf118 AQP4 C6orf141 CXCR6 RAB42 LCTL TMTC2 SCAND3 CD274 ARHGAP11B AMH HSF2BP ACVR2B FRRS1 NR0B1 PRR33 ANKRD45 IL20RA MMRN1 ADAMTS14 FHIP1A C22orf15 MEX3B RNF135 RDH5 DRC12 STOML3 HSD17B3 ROPN1L TENM3 SIT1 TMEM176A CYB5R2 ADCYAP1 MKI67 CCDC175 CCDC158 KLF1 CPQ CFAP96 NCAPG ARHGAP11A APOBEC4 ANXA5 NPPA MND1 NNMT DDX25 SMCP MYBPH ZAR1 ERC2 DGKI HLA-DOA EMILIN3 FAM221A CKM ACE CGNL1 GABRG2 KIF20A HECW1 TSHR ITGB3 PPCS B3GALT2 UNC79 CFAP45 MELK AKR1C1 CENPE E2F7 BLK DENND2A ENHO CUX2 CKMT1A ASIC4 PXDNL CD209 LCE1E SOCS3 OTOR AKR1C3 AURKA ACP3 RFX8 IRX5 CXCL10 IGFN1 SLFN12L TNFSF14 IFITM3 ALPK1 GLI1 NR1H4 SLC5A9 PBK PTGFR REG1B IFI30 RHBDF1 GPA33 CRLF1 ARC JHY DEPP1 VAT1L SFN IL15 MYBL2 LYZ HOXA10 ESPNL TEAD2 MTMR7 SMKR1 CELSR3 TEKT1 RCAN3 TMEM100 SOD3 TPRG1 DEPDC1 PSD FAP CCDC40 DENND2D PLAAT2 GSX2 HOXD4 ZIC5 PTCRA GSDMA C6orf58 MUSK MIA NUF2 SPINK8 PAX9 ENO4 CPA1 SAMD3 CDKN2A HOXC9 SKAP1 EVX2 BMP4 ACADL CENPF ARSL PDLIM1 MEOX2 SH2D4A ICAM1 C3 DTL SLC2A10 SLC7A3 F7 GPR27 CD80 NKAIN1 SCD ITPRIPL1 TMEM154 HSPA6 SP5 HOXB4 KRT75 LOXL1 SH3GL2 CXCL11 DBH MYO5C REC8 ZNF860 FAM181A NRTN NPIPB6 GABBR2 PGBD3 ADGRE1 NUSAP1 IRF1 BEST4 FKBP10 DRC7 PNLIP CPA4 ANGPT1 IL9 GZMA GDNF SEMA4G ADAM12 LIPC CD8B GLP1R AMER3 E2F8 TICAM2 HES5 C2orf66 KHDRBS2 DGKK FOXR1 AFF2 GPX8 MPV17L SKIDA1 RNASE4 WDR87 CLEC12A HS3ST3B1 RGS14 HOXB9 CMTM5 GAS2L2 CFH PPP1R36 ACTL10 CD24 ABI3BP DLX2 DMRTA2 ECM2 NIPAL2 FAM3B SOX4 FOXM1 RFPL4B SLC25A45 SYTL5 ELFN2 NAT16 SGSM1 MKX SLC47A1 CMPK2 RPL39L CNMD GAREM2 MAN1C1 SELL USP49 PLD5 MAPK15 TULP2 PALM3 NAMPT GALNT13 VSTM1 MAP3K19 ANKRD35 NUDT10 S100A6 NKAIN4 HOXA3 CD247 TNFSF13B ST8SIA2 NEK2 PHACTR3 MAOB TROAP ELF4 SAMD9 PTCHD4 ZNF729 CD2 RPRM IL4I1 DEPDC1B GJD2 GNAI1 FREM3 PRSS35 LRRN4CL ADGB HTR2A CD151 AK4 HDAC4 DCTD CIBAR2 NSUN7 GATA5 SSTR5 RUNDC3A LGALS3 PCLAF PHF21B IL18RAP NCAPH CENPV PLPPR3 CEP112 CATSPERZ CPA2 BCAT1 GSAP PSORS1C1 TET1 TOX3 BMAL2 RND2 GCH1 NALF1 PSG11 SLC24A5 GLUD1 B3GNT5 NCMAP ZC3H12B TMPRSS3 LRIT2 CATIP COL23A1 FKBP9 DLL1 HTR2C ANKRD18A LELP1 MYO5B LIF MIPOL1 RTP5 MCAM RTN1 GPR55 COXFA4L3 PYHIN1 CFAP251 CHRNA6 GDF5 CNNM1 SLC25A24 VWA5B1 SLCO5A1 CDH6 NSG2 SERPINF1 NME8 DNAH9 SERPINA5 CNPY1 AGTR1 ZC4H2 SELENOV LRRC75A IDO1 GBP4 HLA-DPA1 HES6 CD101 CXCL14 ACP7 CDHR4 ANTXR2 NNAT RAB38 ZNF474 CHRNA9 CCDC89 CNTNAP5 OTOS AZU1 SIX3 NMUR2 DYNLT4 FGF13 NEUROD4 FAM78B HPSE2 ZNF560 SERPINE1 DCX SERINC2 STK32B CDNF LRATD1 BEND4 ACCS ADM PLA2G2C THNSL2 MRC2 MACC1 EIF3L ARX GALNT12 SLC44A5 PABPC1L GABRG1 ZNF385C SLC16A4 LPAR3 RHOD DUSP6 FHAD1 MAB21L1 ZNF99 PHLDA1 ARHGAP18 GJC1 NPTX2 AGR3 LAMC3 ICOSLG ABCA13 SPRED2 RUNX1 PTPRQ CFAP54 LAIR2 TGM5 NMNAT2 RAB34 WDR86 KLRC2 CWH43 SYNPO SAMD11 MKRN3 CALN1 AHSG PLSCR1 GPR37 GDPD2 SOX1 ALOX15B DHRS2 GNAL DMRT2 KCNE4 KLHL29 CNTNAP2 S100A5 ATP6V1G2 MAEL LRTM2 STIL CD40LG MYH6 ATRNL1 COLEC11 CGAS STAC KLHDC7A BTNL2 GDF10 ZNF681 CHAD LRRC2 HLA-DQB1 CD74 LDLRAD2 PROM1 CD3D MET AFAP1L1 STC1 FAM178B OCIAD2 CDC25C CTHRC1 F2RL2 SCRT2 GOLT1A CXCL9 MBOAT1 FBXO17 OTX1 BTLA RARRES1 PTPN22 CD248 COL6A2 KCNK12 RSPO3 KLHDC8A BAIAP3 CPXCR1 GADD45A CAPN6 TWIST1 SERINC5 TGFB2 CHST6 CELF3 UGT8 MYOD1 NEXN C1R EFHC2 APOBR SEMA3E SUN3 MMP2 ADGRB3 FSTL5 NUPR2 IRX3 CYP4F11 PRDM9 PRLHR SLITRK2 P2RY6 HOXB3 TNMD P3H2 LRRIQ1 APOB FSIP1 SGO1 STAR RSPH9 FBN2 CD96 CFAP95 SFRP2 G6PC2 CHODL HOXA5 ALX1 LHFPL3 TPX2 CPA5 PTGS1 SOCS2 CRTAM TK1 MUC3A CLGN RLBP1 B3GNT8 PALM2AKAP2 UPP1 TMEM221 MUCL3 MMD2 CCDC152 ALDH1A3 TRIP6 MCF2 SLC22A15 CHL1 PDE7B SUSD5 GALNT4 SPPL2C RASGEF1C HP RGS22 F5 LGALS1 BRINP1 SLITRK6 ALDH3A1 KCNIP2 LTBP1 CYP2E1 PRKG2 FOXA3 INHBC CXXC4 PLAU GATA4 FBLN5 EXO1 ANO7 NPPC VSTM2A HOXA1 EEPD1 TREM1 CLDN10 TEX19 IVL KCTD14 RAB36 EHD2 TAFA3 SMIM10 HOXC8 GLIS1 GALR3 NUDT7 NKX3-2 BUB1B PLAUR ITGB8 UPK2 S1PR3 ATAD3C FERMT1 IZUMO1 ERCC6L REPS2 EYA4 LAMB4 MGAT4C CD3E CAPS CYP4F3 CDCP1 PDGFA CHRNA4 EMP1 ITGA5 ALDOC GLYATL2 TTYH3 EPCIP ANKUB1 EFNB2 GPR141 FOXE1 MXRA5 SLC1A7 SUMF2 FOXJ1 GRID2 KMO LRIG1 MCUB CHIT1 MEDAG VDR LOX GREB1L PTPN7 SLC39A12 ARK2C SMCO2 FUT9 CGA GARIN5B SERPING1 MOCOS SYT6 IQUB IL22 KHDC3L OASL MYT1 MGARP PHEX CPA3 CHRM4 TTR GBP6 KRT8 SHD ITGA7 TCF7 SOX6 RRM2 GMPR PDGFRL MSLN PRR36 PAK5 HTRA4 PRR15 KIF4A SAPCD2 GRID1 CABP1 ATF3 GLRA3 CRB2 MT1M RUNX1T1 LUM CEP55 IL2RG GPR82 HOXC4 ZBTB42 L1CAM OPHN1 DMRT1 DLGAP5 COL4A2 TMEM26 SLC11A1 MAP3K7CL LRRTM4 ZNF534 HORMAD2 LYVE1 TLR2 SPTBN5 DNAH3 STEAP3 CDC42BPG CENPA CES1 MDK MAP1LC3A ANO9 MYOZ3 SLC28A1 DLEC1 ART3 CCDC85A HCAR1 FGF21 CIDEB CARD16 CKMT1B EN1 SHISAL2A CYP17A1 PLS3 FGFRL1 SLC17A9 ABCD2 TRAT1 DNAI3 C6orf132 SLC47A2 PCDHA6 EN2 SEC31B LIMS2 H2AC25 DNM3 PLAT GABRD MYD88 PLAAT5 DNAJB13 RARRES2 RIPPLY3 FRY CLDN1 GLUD2 ZIC2 KRT18 CAPG TMEM196 NPNT NTN4 HOXD13 CYP27C1 SKAP2 PIPOX SPMIP4 CAPN12 UBE2C RASSF9 COL3A1 FBXO39 STK31 PDZK1IP1 CYP4F2 HOXA2 LINGO1 XKR9 CBLN4 DPP4 AURKB PRR9 VWC2L TSTD1 TMEM190 CHCT1 MSR1 PLP2 CNTN1 B3GNT7 PCDH15 FKBP5 GRIP1 FAM163B SNAI1 KLHL14 FXYD2 KLHL4 RBM47 BIRC5 TMEM236 USP43 AP1S3 PPP1R1A TOX C1orf87 UBASH3A C1RL ZNF600 RDM1 TFRC IFT56 RIPPLY2 SDC4 FNDC7 NYAP2 MYCBPAP FSTL1 NDN RAB7B TRIM67 CCNB3 ZNF676 ISG15 ASF1B NETO1 LDAF1 FAM114A1 C6orf15 SVOPL CCN4 SLC14A2 ELAVL4 CFAP57 CDKN2C DPYD MAP3K20 TBL1Y DAPL1 MAGEB17 PCSK2 TRIM6 PNPLA4 HOXB8 ZSCAN1 ADAMTS19 MOXD1 SRY CDC45 XG FBP2 TRIM36 DCSTAMP TAF7L CCL2 CAMSAP3 COX7A1 GAPT MYBPHL SCN3A PRICKLE3 DGCR6 PLSCR2 MTCL3 RCVRN CCNA1 MALRD1 RAB32 SLC2A4 PINLYP RIMS2 RAB3D HSPB1 OMP LZTS1 SNAP91 ULBP3 NUDT11 LGI4 RAD54L STRA6 NWD1 HOXA6 DPPA4 LHX5 SLC10A4 GATA3 GRIA1 CCR5 USP29 SLC22A31 IGSF21 CHAF1B PLEK2 CLIC1 SHISA7 SNAI2 CTTNBP2 PPM1L NMNAT3 IL5RA SSTR1 MCF2L2 SPRY4 NCF1 PDIA4 PARP15 CTLA4 HAND2 CCNB1 SIGLEC14 GNLY FGFR3 CNTN6 KCNJ6 TNR PHOSPHO1 MECOM THBS1 AGBL2 PI16 EID3 OTP POSTN AQP5 ERICH3 CASP4 TAFA2 CLSPN EVA1C ZFP36 GDF15 TNNT1 ELAVL2 RAMP3 DUSP26 CENPU FGF10 CPNE8 XKR7 OLIG2 CHI3L1 VAV3 DIRAS3 CLRN1 NAA11 SH2D1A WSCD2 ESCO2 GPR65 HFE P2RY1 GABRB3 CATSPERD CRTAC1 IBSP PRND RNF150 OAS1 RHOJ FCGBP ZMYND12 LHX1 SP8 SOX8 TEAD3 CCDC33 VIPR2 VEPH1 MB21D2 IKZF3 ARL4C LPIN3 FCRL6 OXTR MBNL3 OSMR ETV7 CSRP3 PDLIM3 HOXB7 C1QL1 SLC26A4 RCOR2 ASB5 LRRC18 PDGFRA IGFBP5 CHGA PTGER3 CIMIP5 GRB14 S100A4 DUSP9 BCL3 EDDM3A APOBEC3F OR6S1 ANXA2R HOXC12 FLNC MCOLN2 PCDH20 CATSPERB PARP9 OMG SSTR2 NXPH1 ST8SIA3 CSTA GSC2 H3C6 GPX3 DBX2 PRAC2 PADI1 HOXC5 SPRY2 ITPRID1 KIF26A EYS PRAM1 MMP11 BEST3 SLC9C2 OR51M1 TPPP3 HSPB7 KHNYN RAB3C CUBN WNT10A MYCL VOPP1 PHKG1 VRK2 HGF KLRK1 KCNS1 PLCXD2 PCDHGA9 C16orf89 TUBB6 CCDC182 TTC12 RADX PMP22 ZNF98 HOXC6 G6PC1 KDELR3 EMILIN2 LBX2 FAM180B ANXA2 GUCA1A BST2 PCDH11X ASZ1 ABCC3 SSC5D CACNA1B KLRC3 FAM20C ROR2 CNR1 CDH18 SLITRK5 STEAP1 KCNK5 GLYATL1 TMPRSS7 COL15A1 GPR157 AIM2 MEGF11 TAS1R1 CAV2 TRIM29 NAP1L3 MOGAT2 SUSD2 ERP27 ARSF FUCA2 APOC2 C1S PGF OSBPL3 CCER2 CIITA TYMS SMC4 SLC8A3 OLFML2A SCNN1B PCDHB8 TMEM179 MAFA MINDY4 SNTG1 MACROH2A2 CDKN3 DNALI1 MT3 FIMP1 KCNN4 PRRX2 LENG9 FLG PDGFD RIPK4 CXCR3 AEBP1 CNTN3 SAMD9L ZDHHC1 CHMP4C CFAP206 SLC12A7 SPATS1 HLA-DMA LRGUK SCN1A SERPINA1 OLIG1 ADAMTSL4 SPATA18 HOXD10 CCR4 SYT4 CFI ULBP1 HRH1 LUZP2 MX2 CD300LG STMND1 CMYA5 RBP3 GRIK2 NKX2-5 ZP3 CDCA2 SLC25A20 EVC2 PEAK3 RYR3 FBN3 C7orf57 COL28A1 ZDHHC22 LRTM1 GJB2 AFP TMEM71 SKA3 GPR17 SIRPG CLEC18B HOXB5 RGS16 ZNF217 NTRK2 CYB561 HLA-DQB2 CACNA2D1 OR2T6 WIPF3 PDE1C MYOF APLNR GTSE1 LRRTM3 PCSK6 HABP2 RIN1 KLHL26 CCNO ISG20 FAM3D HOXA4 CHST8 CFAP221 DSG2 FLRT1 HOATZ EPHX3 KCNJ12 CTF1 HJURP HOXB2 SCN3B ADGRL2 CCNA2 CYP11A1 FAM216B CCL5 DOK6 MTHFD2 PLPP4 CP NGFR KRT80 MYL12A PTGER2 GDAP1L1 GZMH UMODL1 KNL1 CHI3L2 SEMA3D TMEM158 ADPRH EVA1A CDC6 PABPC4L GPNMB ZNF804A CRISPLD1 SH2D2A KCNIP3 TRAF5 KLHDC7B SLC6A18 WDR38 FXYD1 ARL9 ADGRV1 H2BC11 ABCA5 CKAP2L SATB1 RIBC2 FOSL1 PCOLCE APOBEC3C DYNLT3 TPPP2 QPCT ENTPD2 COL8A2 FMOD HERC5 TACC3 PIWIL4 HAO1 SPON2 ATOH8 GCK BDKRB2 RSPH4A TMPRSS9 NR1I2 ARL14EPL WDR72 STAC2 TNFRSF18 ABCC8 HOXD11 GZMK SLC52A1 PTX3 HOXA9 HMX1 FXYD3 NFE2L3 SMPD3 SOD2 SMYD1 SCN4A ARSJ CASP1 KCNK3 HAMP OSR2 FCGR3A NDST3 CBR1 TLX1 UNC5A DEFB124 HPDL MMEL1 SLC9A2 C8orf34 WNT9A ACOT11 FSCN2 FREM2 ROR1 MYCN C3orf52 ZC3HAV1L TAGLN2 GBP3 NPY2R CD7 C10orf105 MMP25 CTAG2 FAM13C RSAD2 HDHD3 TEKT3 FHDC1 CLEC18C ACOT12 CSMD3 NRSN1 EPSTI1 SLC17A1 ECHDC2 ARHGAP28 KCNE5 CFAP100 ITGA2 LOXL4 PLCB1 HLA-DOB COL5A2 COL16A1 CA3 USH1C SLC7A14 GCOM1 PLN MARVELD1 CADPS GFRA1 SPHKAP CABP4 ANGPTL2 CCDC146 IGF2BP2 PTPRT EPHA2 DBNDD1 ZNF385D PLA2G5 DRAXIN KCND2 IL26 VAX2 COL21A1 WNT16 IGFALS OCSTAMP LRRC15 NOG XK PIRT SYT15 RNF207 LY6G6D OSBPL10 ATP1B4 INSM2 ELN EPHB1 SLC4A3 RAPSN ELOVL2 GRIA4 GLRA1 ABCB11 CCDC122 DOK7 KCNJ11 ASS1 PDPN CASP5 SLC13A3 WT1 GPR156 ZBP1 HTRA3 FRRS1L GLYAT APOL4 ZAP70 LRRC55 SERPINH1 SAA1 ZYG11A CLIC3 PRR32 CREB3L1 C1QTNF2 TRHDE SEC61G CTNNA3 ANG IQGAP1 PAX1 NEGR1 FOLR2 WFDC2 COL1A2 LAMB1 TRAM1L1 ORC1 TENT5A SLC1A1 SLC49A3 GALNT9 DYNLT5 TCEA3 IL7R NUTM2D IQGAP2 MAB21L2 SHISAL2B EYA1 TRPM8 NEIL3 PITX1 RASGRF1 GJA3 HMGA2 SLAMF6 ADA2 MT1E PCDHB7 ZNF683 LAMC1 CMKLR2 ALX4 PAX5 HOPX CCDC178 KLRC4-KLRK1 RPL4 DUSP10 ANGPT2 NTNG1 FABP7 KCNH1 CACNG5 ANXA1 CLDN18 SLN F2RL3 OR4N2 CD6 MX1 MIXL1 CPNE4 ACTL6B SKOR2 DEDD2 PWWP3B KRT7 FGF5 XRCC2 TLCD3B VSTM2B SLC25A48 GRIN3A SALL4 CAPSL H3C8 KIAA2012 GPR179 FAM133A SLC34A2 MYZAP PRF1 PROC IL1A CACNG4 ECT2 VSIG8 ESM1 SLC7A10 SECTM1 FANCI GMNC LHFPL4 GABBR1 CHGB HLA-DRB1 IFI44 SIMC1 MSN MAST1 CELSR1 KIF14 PRSS33 NUAK2 H4C16 CYP2A6 ASPN PNMA5 CD163 CTAGE15 TCHH SEL1L3 GPR158 ADRA1D ZYX MEST PRTG GNRH2 CLEC4F CDKN2B HLA-DPB1 SHISAL1 XAF1 CD44 ELF5 NOX4 ONECUT1 FNDC11 SLC16A7 LXN ADARB2 IPMK FAHD2B ADAM19 CFAP157 PRPS2 EFEMP2 ASAH2 SLC22A6 CD69 MICALL2 KNCN CATSPER1 SHCBP1 APLN EVC EXOC3L2 SWAP70 APOBEC3D CD58 APOBEC3G AQP1 SMAD9 S100A11 CEACAM1 ST8SIA5 AMOTL2 DNAJC12 TIMP1 ITGBL1 CALML6 SCML4 S100A3 ENPEP CD109 HTR1A TRDN LCK CLUL1 SYT10 TGIF1 VWA1 EFCAB10 SNX22 PAX3 ALPK3 LRAT FEZF1 CDC20 NKG7 SLC8A2 ADHFE1 SPC24 IGFBP3 TNC KCNB1 ADORA1 MARVELD3 FRMPD1 ELL3 FBLN7 LRFN5 LGR5 EGFR PPL FGF17 MLPH STC2 PGAP4 IFNLR1 DUSP4 NR2E1 DLL3 LAMA2 KLRC1 LGI1 GYG2 FOLR1 PCBP3 TMBIM1 COL5A3 SCGB1D2 SLC6A11 TUB GPR45 RGS1 PLEKHG1 CACNA1H OTX2 KLHL35 ISL2 NOS2 SLC25A43 DDIAS BRIP1 LDHA PCDHGB2 DUSP5 OR2H2 SPA17 ESPL1 HLA-DRB5 GAS2L3 ASB13 PAPPA2 SORCS3 RNASE2 OR13G1 OSM ZDHHC23 SPP1 CDH19 RAP2A ETNPPL SMYD2 SOCS1 EFCAB12 DNAAF3 SYN3 ADAMTS3 STPG1 LATS2 TACR1 DPY19L1 CASP8 ASCL2 P2RY2 SARDH NECAB2 POLR2F ICOS OAS2 SCRT1 PDE6B EPS8L2 CFAP107 SMOC1 ITGB4 POGLUT3 GSDMD SLAMF1 CD3G ZNF488 KIF23 PDLIM4 CCDC190 TOP2A GPD1 SRPX2 WWTR1 ARPP21 CD52 TP63 NDRG2 SNX10 PNMT C2 IGDCC4 RBM24 SLC27A3 HOXC11 MN1 SHOX2 TCF23 SCN11A CENPK IL22RA1 CDCA7L SLC16A11 BATF3 CISH CPEB3 TMEM61 TCEAL2 GRM5 PHLDA3 LYPD6 SLITRK1 DHH IGF2BP3 OTOGL CPLX2 FCHSD2 TBC1D10A CFAP47 NHSL3 APOBEC3B HTR1D PDCD1LG2 VSX1 LFNG HOXC13 DKKL1 PTPN3 PABPC5 H2BC26 CERS1 SPATA3 LINGO3 RPS24 TSPAN2 HOXA11 CLEC18A ACSS3 PSRC1 HOXC10 CAP2 WDR62 SCNN1G CLEC7A SEC24D EMILIN1 SLC1A6 SLAMF7 EOMES NEU4 KCNQ5 CPVL TNFAIP6 STAP1 CD300LB PRDM13 DCDC2 CFAP77 GUCY2D HOXD12 TCF12 SCX TMT1B COL25A1 ADAM33 TOM1L1 CHAC1 MS4A4E CD8A MYH7 ACTN1 RAG1 SLAMF8 CBLN3 FZD6 PITX2 TNFRSF1A HOXB13 HLA-DQA2 CER1 PODNL1 RASEF NMUR1 PLA2G2A EPHA1 AK7 HSH2D ADAMTS12 KIF2C CFAP73 DLX1 SHROOM3 ADAMTS7 SAA2 TRIM22 CELF5 SYNC ADGRG5 LSP1 LRRC36 PKIB CLCNKB SPEF1 MSTN BCL2L12 CCR2 HGD CDK6 MYOM3 RINL LGR6 KSR2 OAS3 TNFRSF14 MXI1 CFAP61 LRRC66 DMC1 SPINK5 SPAG4 SPAG17 CD5 PON1 CFAP144 IGFBPL1 BGN WNT7B YPEL4 GRIA2 VASN SERPINA3 CBLN1 TCIRG1 WEE1 SFRP4 NRG3 RSPH1 CACNA2D2 TFCP2L1 PTTG1 SPMIP6 PYGL LOC730098 TLL1 ST6GAL2 S100A13 GOLGA6L2 EPHA5 RPS6KA6 UBXN10 TULP1 FGL2 IGFBP1 ETV1 CD93 ENPP1 PID1 NEUROD1 COL1A1 NDC80 HOXD9 TRIM59 TYMP RAB33A CA10 HDC RANBP17 JAG1 ATCAY SACK1D EMP3 PARP12 GRIK1 TMEFF2 IRX2 RGS11 NIBAN1 NUGGC MDGA2 MYC METTL24 H1-8 INSYN2B IL1RAPL1 DSCAML1 SEMA6B CSDC2 TSPAN18 EPHA10 CACNA2D3 FCHSD1 FERD3L BTBD17 IL7 CUL7 MEIS1 DERL3 FGF12 IFITM10 SERPINB1 TUBA1C FCGR2A IRX1 SPATA6 ADAMTS20 RXFP1 COL8A1 LBX1 GK2 CLCF1 CASP6 VWDE NALCN SLC25A21 RAB27B GALNT14 PCSK1 PDX1 CA2 INMT HOXD8 TMCO4 G0S2 COL2A1 DLGAP1 VWA3B CDCA8 PDE2A TRIM5 GUCY2C DNAJC22 BCL7A CNGA3 SEZ6L CLDN4 EYA2 AKAP6 GABRA3 MTTP ECEL1 COL4A1 GALNT3 SLC6A20 PPIC HOXA7 PTCH1 SACK1G STOX1 SRRM3 DES CLEC17A TSHZ2 C11orf21 DCAF12L2 PAMR1 DDIT4L SPRY1 AMIGO2 CCDC8 HFM1 CGB7 CIMIP2C SPTBN2 TEX26 ZNF648 TMEM176B KIF18A DNAAF6 HSPG2 MORN3 RGS6 PIMREG SMIM3 CBLN2 SLIT1 ASXL3 CPA6 FAM151A PCDHB1 CFAP90 CD300LF SMIM23 PAPPA F3 VWC2 CCSER1 GPR139 ASPM ADGRE2 FHL3 TNK2 CFAP299 PLAC8 ARHGAP36 OPTC KPNA7 GALNT5 ADAM29 RASSF10 CFAP141 SP140L VPREB3 CACNG2 CIMAP3 REM1 SLC35D3 DPP10 CFAP91 GGACT CCNB2 SPATA17 CDHR1 LRRC74B FAM111B IL6 UBQLNL HSPB6 HMGCLL1 ITK BUB1 ADGRD2 NTNG2 ETV4 COL9A3 TNFRSF11B RAD51 MT1A SMIM18 COL22A1 IFI6 APOL1 RHBDL3 PPP1R1C PEG10 RDH10 ZNF541 CD79B DPYSL4 SP9 SHANK2 MFAP4 LRRC61 TP73 PCDH11Y GBX2 RICTOR SFTPD C8orf89 TNFRSF12A CDH7 DISP3 DPEP1 ARAP3 PRR29 THEM5 OPLAH HLA-DQA1 NTSR1 TNNI1 CEBPD HRH3 FAM110C SCT BANK1 PSTPIP1 MEGF10 COL27A1 VGLL2 SP100 HASPIN SCARA5 DRC9 C5orf63 PKD1L1 F11R SPN GBP5 TCAF2 ADAMTS18 CFAP161 RGN TMEM220 ZNF695 PHETA2 LRRC43 TTC39A H2BC9 CDH4 TBX1 ADAMTS1 ATG9B SSH3 LCNL1 PLEKHA4 TMSB15A BASP1 ONECUT2 CST6 HYCC1 PAK3 ANKK1 FCGR2B SVOP WFIKKN2 SULF2 NDST4 TTK EPOP ANGPTL6 KIAA0040 HPD HLA-DRA PLBD1 CCKAR ARSD DYDC1 CDH13 SOX3 ADM2 QNG1 FBLL1 CD207 CFAP92 MRC1 YDJC MMP14 MGP SLC22A3 APCDD1L UNC93B1 CAVIN1 ZNF492 CIMAP1C BMP2 AOX1 FAM50B CARD19 RBP1 ADIG MMP9 SULT1C2 TERT CEACAM16 SDC1 ULBP2 PDE6A OLR1 CYP27A1 VEGFA GPR3 IGFBP2 HS3ST3A1 RGR RASL10A FYB2 LILRA4 LRRTM1 INA SPTA1 LRRC9 PSORS1C2 IL13RA2 RUBCNL CD48 LRATD2 ANKRD66 PIK3C2G CLEC5A PLEKHG4B TXLNB XKR8 COL5A1 SYTL1 FAM110B GBP1 CRYAB KLRC4 KCNH8 ANKRD53 SHH JPH3 MPZL2 SPOCD1 SGCD SUPT3H CREB5 MAP1LC3C RAD54B ZNF727 TC2N PDCD1 CHRND NUP62CL TENT5B GPRC5A AMER2 BLM
